Paper: PMC8080689
Gene lists read by software from the paper's tables and supplementary files (Rummagene). Names were converted to human gene symbols, whatever the organism studied; row order is not kept.

Column: 12276_2021_Article_556.nxml--Representatives
Caption: The human genome encodes **1**  KATs and KDACs on regulation of autophagyCBP/KAT3Ap300/KAT3BGCN5/KAT2APCAF/KAT2BHAT1/KAT1TIP60/KAT5MOZ/KAT6AMORF/KAT6BHBO1/KAT7MOF/KAT8HDAC1HDAC2HDAC3HDAC8HDAC4HDAC5HDAC7HDAC9HDAC6HDAC10HDAC11SIRT1SIRT2SIRT3SIRT4SIRT5SIRT6SIRT7
Genes (18): HDAC7, SIRT7, SIRT4, HDAC11, SIRT3, SIRT5, HDAC1, SIRT6, HDAC9, HDAC2, HDAC4, HDAC5, HDAC10, HDAC3, HDAC6, SIRT1, SIRT2, HDAC8
